Paper: PMC7668098 (part 9 of 10)
Gene lists read by software from the paper's tables and supplementary files (Rummagene). Names were converted to human gene symbols, whatever the organism studied; row order is not kept.

Column: pnas.2011884117.sd11.xlsx-GABA_Ch_up-DA_GREs-genename
Genes (2013): LRRN2 CDC123 PAQR3 SENP5 NUDT8 FRMD4B OR2F1 MEGF10 ATP1B1 PHF3 MKKS BRD9 HMHB1 GCFC2 L3HYPDH NEGR1 TULP3 GARIN2 UTP18 RASA3 CEND1 BANP ELOVL5 MPC2 COG6 RCVRN PCED1B PFN3 CAMSAP1 PDIA6 RYR3 ASB1 SP5 MYLIP ZNF474 CAPZB TMX1 TIMM21 CTSO FLI1 MMP7 ICA1L ARHGAP15 C11orf87 CENPQ PLA2G4D FOXL1 TMEM68 UPP2 PYGB CCDC8 DTNB SLC9A9 NEDD4L IDS LRP1B QKI CTAGE1 CRISPLD2 C8orf82 SLIT2 SORBS2 HMBOX1 SEC16B ABRA PRSS1 SMIM10L1 DUSP10 CTNND2 BPIFA2 FAM161A NIBAN1 RUNX2 TAFA3 KCNH5 TRIM29 ZWINT AASDH CPQ FOXA1 PHYKPL TAS2R50 TMEM108 BIN1 ITGAX MED13L KCNAB1 CAND1 RPA1 MTX3 TMPRSS4 DTNBP1 FUT9 LRRC14B TWIST2 FHAD1 C6orf118 FLRT2 TMEM150B KCNG1 KLHL5 CCDC125 UBE2U CFAP276 COL5A2 DRC9 EIF5 HMX1 KIF13B CLDN23 ANKRD9 MDN1 CCDC92 POFUT2 CAPS BARX2 GRIP1 NSMCE1 TRPC5 RGMA SNX11 SLC18A1 HRC FAM186B FBXO28 PLCG2 SURF4 PPA2 NUDT5 IYD SYT3 ACTN1 ACAN FOXN3 CXCL12 RPS6KL1 RAB3GAP1 RIMBP2 NLRP1 B3GNT5 SOWAHB PDE9A NDUFAF5 ANKS6 LRCH3 TSN FAM133B IRF4 RAB3IL1 PHGDH SRD5A1 SP3 NAALADL1 PTK7 RCBTB2 BNIP2 LPIN1 FASLG TBC1D30 GOLPH3 CAV3 FAM184B TPD52L1 DET1 ATP11B SLC44A5 MMP16 IL7 MYH2 PLA2G4C SLC60A2 ARHGAP6 ZNF277 CARD11 MME PRKCA TBC1D19 DIP2B DEPDC1 SPRR2D GGA1 ATPSCKMT PPP2R5A GPHRA ASF1A GYPC CHD1 R3HDM4 ASS1 SH3GL2 RIBC2 ODAD1 RELN CST3 PDE1C CELSR1 CHML TMEM232 SUN1 ZC3H13 COX7C COG2 LRRTM1 PPP1R3B PLCXD3 HOPX SAP30L ZNF518B BASP1 TYW1B UVRAG NAA11 VPS53 RD3L SERPINE1 IL20RB EIF2S2 AMZ2 NEDD1 AGPAT5 FOXP2 RIMS2 BZW1 ELAPOR1 TSPAN8 CHD9 IGSF21 OSMR IL33 SPIDR SHC3 ACTL7B IRX4 MAP4 XPC CD6 SERPINB9 SYCE1L KPNA2 HSPA4 NAA35 ADAMTS19 TNFSF11 NCOA2 SLF1 MAN1C1 NDUFS6 CLCA1 DYNAP ETAA1 MAST4 MED10 MSH4 LYAR KLF12 NLRP3 C14orf39 RAB3GAP2 DIPK2A SIPA1L2 PLPP4 AKR7A3 CTNNB1 NPHP3 TRPM3 TK1 PHF5A MRTFB SH3TC1 NSUN7 NWD2 FGD4 METTL4 RNASEH2B FAM124A NARS2 SLC39A10 FAM107B EIF3CL ZNF843 ARB2A HSBP1 MAPK8 HLX MAP4K3 AFMID MARK1 STXBP6 IL33R IGFL3 R3HCC1L NBPF20 PDZRN3 HOXB1 ECHDC3 LRRC7 MMD MDM4 UBE2QL1 PTK6 GNA12 CAPZA3 TAC1 ADAR CHAC2 CSNK1G3 CMTM8 ABR AP1S2 DRG2 FUT8 XKR5 OXGR1 CAMK1D EYA3 HS3ST3A1 ALOX12 MAGI1 FASTKD3 TMEM255B SSUH2 SNTB2 SPATA6 PHTF1 ITSN1 DPY19L2 PIK3R4 TCP10L MYL12B IL36R PROM1 UHRF2 DCAF4L2 TRPC6 FAM110A MCHR2 MGAM2 EIF3C SLC7A1 MAGEB5 PROC ZBBX NELL2 LIFR CDC42 RHOF PKD1L1 OXA1L NTMT1 IRX1 VPS9D1 GPRIN3 DAPK1 NETO2 STYXL1 LRRN3 C12orf75 MID1IP1 ROPN1B PTGER1 KARS1 SLC19A1 AP3B1 EPC2 PTPRT RGS7 LMNB1 FBLN1 TNFSF4 GZMB PLEKHA5 AMIGO2 RASGEF1C TET3 R3HDM1 DIP2A NAV3 PHTF2 BPIFA3 NUP42 OXTR CDH6 MS4A1 XRRA1 MYL7 SNURF NAT1 SLC7A7 GPC6 GAS7 PDGFA CRBN NR3C1 CD81 GRK7 SRGAP1 EIF4A3 RGS10 TAPT1 VAMP3 TLR5 PPP1R17 IFT81 RNGTT FHIP2A NETO1 MBOAT1 ZNF407 AUTS2 CNDP1 LYPLAL1 HES3 ADAMTSL1 GCK RAD17 EPS8L2 DLX6 TMEM117 PCBP3 LDHC STX18 ECM2 SRRM3 SERPINB6 MED28 ANKLE2 PTGR2 ATP2C1 SLC52A3 NECTIN3 GHR DNAJC3 PTGER4 UNC5D TTC8 SNAI3 CCDC175 KCNK9 POU4F1 RIT2 PLOD2 AIPL1 EDEM3 GPR12 SLC46A3 ANXA8 PLD5 OXR1 TEX22 CABP5 MERTK BIRC5 CCDC148 MTERF2 SNRPA1 EXOC2 ZSWIM4 ST6GALNAC3 EEA1 PUS10 GLRB TMEM144 MLF2 MOBP PITRM1 ZNF141 BCAT1 CHRM5 SYK SH3BP1 UNC93A SLC9A4 SLC14A2 RNF217 MT1G TMPO TRPC7 ARHGAP42 TRAK1 SNAP25 GPALPP1 DLK1 HOATZ SPMAP2L CWC15 NKAIN2 SLC2A9 MTG1 ACO2 POMP CGNL1 REEP1 TMEM18 ZDHHC7 SLX9 CCDC93 GLIS3 PHKB TMEM132C ERCC5 DOCK8 DUSP1 MAP7 NMBR DRGX CCDC122 CYSLTR2 DZIP1L ZXDC NEURL3 SEMA6A DCSTAMP RAB3C BACE2 NUDT12 ZNF732 PRDX6 MRFAP1 MDFIC CDIPT ZNHIT3 ADAMTS18 ST6GAL2 TTC6 SLC25A27 GASK1B KLHDC7A ACO1 SLC5A3 VEZT TASOR2 RAB18 RAB12 SKAP1 FAM209A TMEM40 TENM4 ZNF488 SPRR2A PSKH2 SLC25A21 EBLN2 FBXO4 SH3BGRL LRRC4B CREB3L1 TASP1 THSD7B ASCL4 GALR1 SLC34A2 SLC25A13 GPAT2 AK4 NUDT4 MALL SOCS1 CA2 CHST2 STMN2 TMEM135 BAIAP3 CCNG1 ACTA2 INSM1 EPM2AIP1 ZNF844 TRAK2 TBXA2R CIMAP3 RPS24 CHCHD3 PLEK ESRRB C16orf82 ANKRD28 DENND2D PDE11A BRINP1 PPIL6 CALD1 TTL ZNF697 OSR1 TMEM244 SLC38A6 PSMG3 LRRC30 ZBTB20 SETBP1 SLC35A5 TAFA1 URGCP MAD2L2 RNASEH1 ZFP14 RAB7A SYTL2 GLCCI1 C2CD4C MCF2L NDUFA10 SDR42E1 UBE2V2 ZNF366 TRIB3 PLP2 CDH13 DCT MBP OTOGL MGMT LRRN1 EPPK1 DNAAF5 KCNMA1 NR2C2 SNRPN SPECC1 LDLRAD3 SEC14L1 WDR33 NOTCH2 TAFA5 YPEL5 KCTD12 MLLT3 CTNNA2 OR14I1 NRARP ARHGAP19 PPP1R12A PEAK1 CDH11 ELAC1 SGCZ DDX10 PYDC2 GPHN PLEKHG4B RNF144A NAT2 NUDT7 ARHGAP39 GRPR ITGA9 MINAR2 SLC25A26 ETS2 EFHD2 PAFAH1B1 SLC35B4 CALB1 MAP3K7 TOM1L1 CTSH OR2Y1 C12orf76 CRHR2 ANO7 CREG2 SPG21 MND1 LRGUK UTP4 DAOA IWS1 ZNF70 GALNT10 DAP PSMG1 RNF130 MORN1 RPS14 DAB1 EFCAB3 GPER1 ASIP HNRNPA3 WDR47 GABBR2 SCN7A TUBE1 PLSCR2 CLEC18B PSMD7 DNAJC6 STRN LSAMP TIMM44 SUSD4 ADAMTS15 DHX35 TTLL5 ACAD9 PNRC1 NRSN2 PPP2R2C NCBP2AS2 KCNB1 DDAH1 ARHGAP31 KCNJ1 ZMYND11 CEP126 GOLGA4 PARN MRPS25 SCX ELFN1 PLPP1 GBGT1 CHAF1A TBC1D26 KCNIP3 COL6A6 FGF12 SRPRA SRRM4 EFNA5 MNAT1 ABCG1 MDH2 FN3K NFIA SULF2 KDM3A RAD52 LRRC55 SH3YL1 TNK2 CHIA C1orf21 MASP1 KLF4 MYBPC2 TRMO DMRTB1 DRAXIN SDSL MKI67 ARL14EPL FSTL4 ZNF354C NDUFS7 H1-5 RER1 MICOS10 ABCA12 FLT1 GPR161 GPNMB POLR1B PTGDS TRPM1 SLITRK1 CLNS1A DTL COPS7A CAB39L ADAMTS13 MITF SLC25A42 FAM174A MROH1 DHX30 CCDC85A ZNFX1 RGL4 COL4A1 CDH19 NAPB POMGNT2 NRSN1 PROM2 WSCD2 SLC26A5 RFX4 BNIP5 ARHGAP24 CNGA3 SERGEF AKAP11 SPATA2 PARP11 SYT1 OR11L1 SUGP2 TAMM41 CLXN PPM1H PRKCZ ANKMY1 MPZL1 DRD1 AATF C5orf47 PRRC1 C1orf141 NOD1 SPEF2 CACTIN TSNARE1 FNIP2 MTHFD1L C2CD5 C1orf174 SCHIP1 MTBP ATP13A5 CDH23 SPMIP2 DNER RAI14 SIM2 SVIL PMAIP1 SYN2 TRIM35 PLSCR4 POU3F2 SMC1B MSX2 HMG20A MT1F AJAP1 CACNA1C RPAP3 DDX18 LEO1 TAFA4 SEMA5B GLG1 MKX OTULIN DDX53 JAK2 ANAPC4 MRPL44 DSCAM DHX32 PCSK2 TTF2 APOL5 USP46 EMC10 RUNX1 SYT4 DNAH5 USP24 CALN1 ANKEF1 DCHS2 GRM7 ADORA2B GSPT1 REL CDH4 PAICS KMT2E FBXL14 THBS3 SMAD4 C19orf73 CNTNAP5 SNX19 PPFIA3 CTTNBP2 FGF1 GDI2 NTRK3 MAFK SLC6A5 ATPAF2 ARRDC2 NMU HTR1A EMC2 TRHDE ORM1 RESF1 PGM1 CSMD1 TRIM45 LRRC1 NAXD MYO3B LRRK1 ATF6 TGFB3 CEP290 HTT GABRB2 MROH9 ACTL8 MRS2 PLCB4 GALNT15 VTCN1 ZNF264 TMEM87B C8orf48 CLDN17 LHFPL3 USP29 PHF21A FARS2 KIF20B SCRT2 CD74 PDIA2 TMEM161B MED16 OR5AK2 ZFPM2 CBX4 COL27A1 POU4F3 ABLIM2 TMEM74 CCDC187 CNTN4 C6orf141 NDUFB4 APLF IFNK PRKAR1B DISC1 FAM117B GATB VWA3B ST6GALNAC5 MATN1 DACT2 TSPAN3 UBAC1 CFAP46 ADRA2A BLOC1S6 PPDPF IBTK HES1 ADAMTS9 USP10 PLAA AACS CEP135 C6 SHTN1 FN1 ABCC12 HAPLN3 LAMA4 TGM3 XKR4 DOCK4 TSPAN9 NR2F1 ID4 PARD3B DYNLRB2 CA10 FAM178B PLEKHA2 LPL RASAL1 FLACC1 TMEM39A ARHGAP25 DYNC2I1 SLC7A14 ELAC2 DRD4 SLC41A3 LINGO3 QSOX2 RNPC3 HPGD TMEM132D UACA RELT POM121L12 CRACDL MON1B CCDC54 OAZ1 MEF2A PLXNA4 BPNT2 ERCC4 GCM1 BBX STRADB PODXL FBXO48 C1orf87 MAGI2 ERVH48-1 FAM180A HEMK2 ZNF835 HSFY1 PRICKLE1 SPTLC3 STOX2 LAYN SHROOM3 DNPH1 ALDH1A1 KLF2 SUCLG1 NUAK1 PHEX RAB6A ZNF32 CADM1 CAPN2 PRDM10 PACRGL ANXA1 MYBPHL NCBP2 ONECUT3 WFS1 C19orf53 HDAC4 CNKSR3 OTOL1 CHRNA7 AOX1 SEC11C OTOR ZBTB7C ERRFI1 COL18A1 CALM3 NCKAP5 AHRR SERPINF1 CYP39A1 VIT RPS20 ASNS NRXN3 UGGT2 LRIG2 BIRC6 C16orf78 LRTM1 MS4A12 PCSK9 ULK4 CCDC97 OLFML2B CCDC80 IRX6 GLIS1 YTHDC2 AMER2 APOD CPLX2 S100B DLGAP1 GID4 MAGI3 CCT5 PAPLN ASPG ARRDC4 LRRTM3 HNRNPH1 CAPN10 ENO4 SPRY4 FOXD1 TCF3 JKAMP SLC35G5 ZNF34 CDKL4 NMUR1 MB21D2 IPMK SNX13 ZBTB43 CD5 RASD1 FBXO15 CRIM1 ACP1 ACTA1 EIF3H NENF PLCB1 GPATCH2L SLAIN2 CTSC NEK11 CADM2 GASK1A EVA1C BCR NXPH2 HTR2A BFSP1 MYOM2 NPHP4 CD47 FZD10 CRTAC1 GOLGA3 LRRIQ3 ST6GAL1 TTC39C POFUT3 TENM2 NR6A1 KICS2 THOC3 PABPC3 YY1AP1 MTF2 RAB40A ZNF536 CDH9 CLEC16A PDZD2 MVP TMEM114 DCC TSEN15 USP6NL PEX13 ABLIM1 ERI1 CDC42BPB OLA1 CEP128 MGST2 FAM229B CNBD1 KLF6 APOL3 SPTBN4 HDGFL1 PEMT CMYA5 KBTBD13 RGCC KIAA0930 FKBP4 FOXG1 TBATA U2SURP MORF4L1 MRPL13 PLAAT1 MED13 CCSAP PTGR3 MAD1L1 PRLR PAQR9 TMTC3 ADCY2 RPTOR CFAP45 KDM4C MPRIP ZFP36L1 GARIN5A AHR GLDN ELAVL1 SLCO2B1 ZNF521 MBTD1 CHI3L2 ATP6V1C2 FGD6 RALGAPA2 MYO5B CIMAP1C IMMP2L UBE2G2 UBE2Q2 EPHA4 AGT MCRS1 WSCD1 PRKX BRF1 MAPK9 OR10H4 HRH4 ANXA3 IRX2 KBTBD8 MTSS1 ROR1 RPL35A MRPL46 PROSER1 OTULINL ZNF423 SLC38A4 MAP3K2 PPM1A CHSY1 LSM3 ADM5 EXOC1 PCDH10 YJU2B TRAPPC9 USP12 DHRS7C TMEM80 LYRM2 MVB12B NRG1 DEFB4B FAT3 ZDHHC17 ARHGAP26 FSD1 BMP4 F12 AGBL3 PDGFC AEBP2 SLC10A4 WWOX NR5A1 HNMT ATIC MAF PEG3 GAD2 LMCD1 SLC6A19 KCNN3 PCNX2 PPIP5K2 MACIR PYROXD2 CACNG5 CAMTA1 MYLK BEAN1 CDH20 FAT1 ABHD12 TENT5A PDPN PTCHD4 PLXNC1 CYTH1 VIPR2 BUD13 BIRC3 LIAT1 ANKRD36C KLRG2 SPDYE1 TPBGL TRIM42 UBE2I CSRP2 ATXN7L3B CNTN6 AGBL4 CARS2 DDR2 SPRY2 SIPA1L1 BIVM-ERCC5 PRR23E TP53TG3D OSGIN2 KCNAB2 GLRA3 APBB2 MGAT5 ZNF688 ZMIZ1 NFATC2 IGFBPL1 RSL1D1 YAP1 ASTE1 POLR2D FRAS1 DHCR24 CDKAL1 GP9 PSD4 PPP5C BMP10 TMEM174 BCLAF1 AAMDC CDCA2 COMMD9 HLF HERC1 PACRG LRP3 SLC25A36 GPAM FBXL7 SAMSN1 CYP2E1 FGF14 FGFR2 RIPPLY2 RCL1 PAX8 SNRK XPNPEP1 HEMGN EPHA3 RNF150 REG3G CLCA2 DCLK1 ADRA2B ITFG1 ADAMTS2 CACNA2D3 CYRIA FBXL17 ACBD6 NSUN2 SEMA4C SMPD2 ACSS1 ZRANB3 PKP4 TAS2R1 CHD6 ATF1 EYS MYO6 PASK KCNV1 LMTK1 SIAH3 QTMAN CCNH TJP1 PHF11 INPP5K GNG2 C16orf95 TP53BP2 DPP10 PPARA TLL1 LUZP2 DESI2 SMOX ADAMTS5 COLGALT1 TM2D3 PID1 ZNF469 NUDT16 LYN RPRM SKI SS18 STK35 ABCA13 GLT1D1 DCTD MINAR1 MRPL48 ATP13A4 UBE2E2 KLHL36 RAB27B PGCKA1 DNAJB6 MAN2A1 KITLG CEMIP2 SERHL2 ESF1 CLIC5 GRK5 NKX6-2 ISM1 SEC22B FSTL1 LMX1B CTNNAL1 NSG1 ASB13 TMEM17 KCNH1 XPO1 TBC1D9 PSAPL1 TNR GALNT13 SUDS3 STARD13 SHANK2 MCF2L2 LOXL2 CDPF1 LHFPL1 GRHL2 ZNF267 CCL2 HPSE2 PCSK6 MSRA SDC1 PRMT1 DECR1 ARMC5 THBS4 MIDEAS BCO1 CFAP53 SCART1 ADAMTS1 GPR146 PPP1R7 TMEM120B PDE6B ADAMTS20 AVPR1A TMEM65 UBE2D4 CHMP6 CALML3 RAB4A SLC24A2 OBP2B PKN1 SLC7A10 TMEM242 GIN1 CHD2 MYRIP MYH3 WNT4 SLC1A1 TARS1 C11orf21 COL14A1 ATP8A2 DNMT3A MMP2 NDST3 KCNN2 INTS1 LACC1 RALYL ZNF2 KLHL31 TRIP13 MTUS2 SLC67A1 LSM8 SLC8A1 PRMT3 CD1D DYRK2 KCTD16 PRDM13 EIF2B2 EXD3 POLR3B OR6B1 NXN SPATA13 NDC80 CTSB SIRAL1 TENM3 ADD3 FANK1 NEURL1B AXIN1 AMN RAF1 SEMA4F LRRTM4 LYSMD4 PCP4 GAN FDFT1 THSD4 COMMD10 CNTN5 LHX8 VWA8 TCERG1L MAML3 FRMD1 SETDB2 KCNU1 ZNF236 ZNF419 HS6ST1 RTP4 TMEM245 CACNA1A PLCZ1 ARHGAP22 GPC1 RNF149 METAP2 ARID1B GABRG2 TTC7A SHC2 TDP1 PAX9 CD5L PAH RND3 CALCR TMCC1 ADIPOQ MYT1L RP1 ALK ZNF276 RAD51AP2 ATP6V0A2 EPSTI1 NMUR2 SP4 XPO6 PGF OLFM1 FRMD6 NOXA1 ANGPT2 B9D1 STMN4 PCDH15 POLDIP3 DKK1 C1D COX20 EXOC4 CLVS2 FLT4 ATP6V1C1 FSTL5 SHISA9 FMN1 ESRRG KCNK13 ADGRB3 PITPNA ST3GAL1 RIPK2 EBF2 GPR35 JAG1 MLH1 GRAMD4 CLDN11 GRK1 BIRC7 WNT11 NR2E3 MGAT1 PNPLA1 COXFA4 BRF2 HMCN2 EPN2 TDRD15 CD164 RSF1 FEZ2 DCAF6 VPREB1 MAGEB18 FMO3 SPATA18 NRN1 TGIF1 PABPC4L FNDC3A NUP35 REV3L MTFR1L EHBP1 ASPN MSTO1 ATP11A YIPF5 ZBTB49 TOP3B FBXW7 HSFY2 TBCA SRF ATG3 FHL3 ZNF114 MAN2B2 CTTN ST8SIA1 CDKN3 GFPT2 NOL10 INMT KIAA0825 BCHE NEBL ZNF496 MNT PTP4A3 CLEC9A PANK1 RBBP8 ZNF706 ERGIC1 TMOD3 TEAD4 NR1H4 FOXRED1 UROC1 FANCA OCA2 P2RX4 ZC3H12C TGFBR2 MRPL19 TERF2IP BOLA3 CDK6 LYPD1 GRM5 CBLN4 PTAFR RCSD1 C20orf202 CMIP ZIM2 KDM8 TSHZ3 PDE4D AGTPBP1 SSTR1 POLR3H EQTN TRAM1 SERPINE2 RAP1GAP2 MAD2L1 RARB TXLNB SLCO4C1 TACC1 IFT74 CLNK USP17L4 PRSS55 DGKH ZNF750 DLG1 RUFY1 GSE1 ADGRA2 UBXN6 FPGT-TNNI3K BEND5 LYRM4 NPIPB6 SOX11 MTPAP CRYZL1 BMP6 FBXO33 SPHKAP ARHGEF3 WDR75 MPO TSPEAR MTFMT SCN4B CREB3L2 CA11 MMUT PPAT SMYD4 GFRA2 MGAT4A POU2AF3 KCTD9 AFAP1L2 CCDC3 C8B SPATS1 SLC9A2 PSAT1 COL4A2 CEP85L HLCS CKS2 SNCA PLEKHG1 FAM167A HHAT CTLA4 FER1L6 SORT1 TTC27 RNF24 RFC3 GAMT LUC7L2 GNS SLC9A8 TRIM36 SPATA9 FOXB1 LRIG1 USP17L10 ARID5A NXPE2 AZIN1 MAP1S GPD1L PDE3A CINP TALDO1 TCEAL4 CDADC1 ALDH1B1 SLC35E1 WDR19 TFPI2 OR1D5 DTX1 OSBPL1A SLC17A8 PSEN1 UBE2E1 CSNK1A1L FBN3 GFRA4 NTN5 PCNX1 CRY1 MCFD2 AKR1B1 CAAP1 CNTNAP4 P2RX7 ICOS DAZL IFT70A TNPO1 TMTC2 KIF5C FAM168A KAZN PAPPA2 TET2 NTPCR COLEC11 TSPAN32 FAHD2A ANGPT1 LGR5 ZNF532 RGS12 KCNMB2 FBXO47 TNFSF18 SORCS2 ENOX1 MGAT5B SNAP91 TRDN SDK1 MTRR MAGIX UMODL1 TBC1D16 LYPD8 PLD6 MAP1LC3C PRDM2 PPP1R14C MSANTD1 TRIM58 ATP8B1 ZNF764 TCTN2 AMOTL1 CPE KDM4D SOCS6 ST8SIA4 ARX NXNL2 FOXQ1 PLXDC1 CLCC1 COL23A1 CCND2 NBEA GBE1 RFPL4B TMEM132B ABO ODC1 LOX NHLRC3 PLPP3 SLC45A1 NECTIN1 STIM2 CHFR MAT2B ADAMTS14 TRIP12 BRINP2 SAC3D1 ENTPD4 ARMC6 NUP50 DIRAS2 MTHFS MCTP2 RFESD EPAS1 UBE3A PAX3 BMPR2 SHB MMADHC RANBP3 SHISA2 AFF2 CHTF8 PBX1 MRPS11 HTR1B LAPTM4A DUSP22 SPCS2 PLA2G4E ADGB SORCS1 POU2AF1 SMOC2 VSIG8 ENTREP2 FAM110C CXCR4 TGFB2 CARS1 CABLES1 SPOCK1 FADS3 DMXL2 EXOC3 DHX29 OR2C1 SH3BP4 SNRNP48 ARHGAP44 B3GAT1 TK2 ICA1 MYO3A UNC13A ATRN SCAF8 TECPR2 RBFOX1 CSTL1 MBL2 CREBBP LMX1A MLH3 TPM4 GBA1 GAP43 DNAH10 ADAMTS17 PRDM5 TLR2 SOX14 DUXA PLEC ZNF83 LOXL4 TRAF3 MTNR1A HS3ST1 BICD1 ICE1 NUFIP1 GPR31 R3HDML GLDC DPP6 CASS4 PACC1 NTM PTK2B ANO10 LRRFIP2 ERCC6 ADAMTS16 PKNOX1 CITED2 ADAMTS12 PTMA ATP10B RHOU MMS22L NTRK2 TCF21 KMO INTS7 E2F7 CLN3 BRSK1 AKAIN1 WDR4 MC4R KCNC1 S1PR3 TMEM61 RPUSD4 HMGN5 NDUFV1 USP17L3 TXNL1 XIRP2 LRRCC1 POLD1 TENT4A EPS15L1 FITM2 AMELX GPR149 NRIP1 SPTLC1 CCR6 MANEA ROBO2 CLEC1A RNF169 IDI2 USP25 GABRG3 GHITM SBK1 ADI1 KIF2B C10orf105 DAPK2 DIPK1A SGO1 IMPG1 METTL16 MED26 ITGAM TRMT5 IL18R1 GPLD1 BDH1 CARD14 RCAN2 FAS RHOV NR5A2 COL11A1 SPRN HK2 OPCML LRATD2 STAP2 IRS1 PTPRM IARS1 LAMP5 ZFAT GREM2 PLCL2 MMP20 HPS1 RBM27 CCL25 DIO2 ANKRD30B HNRNPUL1 ATP10A TMEM74B SH2D4B CSTF2T PRKCE ADCY9 LAMA3 ODF2L SPOCK3

Column: pnas.2011884117.sd11.xlsx-GABA_Hu_down-DA_GREs-genename
Genes (1998): CLASRP MEOX1 GAL TBC1D8 RNF38 PDP1 RAD51B CCDC177 LSM7 IL2RA RNASEH2B SOX10 HSFX1 VSNL1 POM121L12 PDCD6IP OPALIN IKBKE TSN TBC1D5 LTO1 ADAMTS16 OR11L1 TMEM144 FMOD PCSK1 C1orf115 DYNC1H1 WDFY2 ETV4 C12orf42 NEBL ENDOU ATP8B4 FARS2 SLC22A16 MFAP4 PLPPR4 TSPYL6 COBL GAREM1 CLDN23 PPP2R5C PTTG1IP PLEKHH2 ROGDI YJU2B SATB1 TACC1 BOD1 PI16 RNF130 ITPR2 CRBN GPR137C UTP25 ABLIM3 BCL2L11 PREP COBLL1 SH3BP1 KAZN VIT PARN PABPC4L ZNF600 GSTA4 CLUL1 TMEM53 FGD2 NDC80 SPSB1 NCKAP5 CCZ1B PCDH9 SNN SPIN1 CPLX2 NDUFV2 AUTS2 PGM3 MGAT4D NSG1 ARL9 NUMB KCTD21 MAPK9 LPA RRAD NAPEPLD NOTCH2 EVI2B AMD1 NPFFR1 LMCD1 NFE2L2 SHISA3 IQSEC1 RBM17 AEBP2 SPCS3 PARD3 GBX2 RTN1 SPRY4 NSMCE3 SDCCAG8 LYPLAL1 NPDC1 NFIX GTF2H5 PRDM2 VAC14 ETAA1 ALG8 MBD2 SMIM19 FOXD3 ETNPPL RFTN2 TNNI1 HSPA4 MTPAP FAM47E ZBTB49 FASN CAMKK1 PIP4K2A IRS1 KCNN2 ATL2 TTC34 OLIG3 STON1 EML1 BANF2 ADCY8 YAE1 TMEM74 THOC1 CARM1 ZNF3 NUDCD1 ATP1A1 CCDC125 GJC1 PRMT2 PTPN23 KIF13A TTI1 GBA1 ILKAP CLVS1 ZFHX4 NGLY1 PPP2R2B RTN4R PATJ PHYHIPL TMC3 STMND1 KLHL38 RHOH CDH16 KCNMB2 METRNL SLC7A11 CLDN14 CNTN6 HMHB1 ACER3 ELAPOR2 RIPPLY2 GID4 CDK20 MAP3K9 CYP39A1 SNX25 ADAMTS17 SYN2 SKA2 FLRT3 LRP4 ERMP1 RGS7 ARHGAP26 OR6B3 NTN4 CALCA ARHGEF3 CDCP1 RPL39L GPRC5A ZNF621 CHI3L1 TSHZ3 GJA5 CHMP6 CHIT1 COG6 KCNG2 CST11 RPTOR TEX29 RGMB KDM4C CRIM1 ZNF354C SIVA1 LAMB1 FMN1 LYPD6 SEC11C CRACR2A POU5F1B MYOM1 GXYLT2 FNDC3A SCAP LYRM4 MTNR1B UBE3A TXNDC16 RGPD3 VASH2 MKRN2 CACNA1A PPP1R3G IRS2 UBE2F ST3GAL1 GK5 PDLIM3 METTL4 ACTL7B EDAR DPP6 GLDN BLCAP TNFRSF11A GRIK3 BCAR3 THOC3 MPPED1 CST8 MAGI3 CCT5 MUC5B PARP4 SP5 AGPS KIF2B SCUBE2 NETO1 MED24 GARNL3 CDC42SE2 TSEN2 SBF2 SULF1 LRRTM1 ANKRD28 CADM1 THUMPD2 ERVFRD-1 QTGAL RALGAPA2 ZNF622 CILP DIRAS2 NAT1 SUZ12 TMEFF2 CAPN5 CARS1 CCDC59 VGLL4 FOXE1 SGO1 ADGRB3 STRN PHTF1 NEURL1B TMEM74B AVPR1B SMAD9 CEP57 SP3 FBRSL1 UTP18 SMIM20 SLC9D1 LUZP2 AGMO CLDN17 DMBT1 XXYLT1 LANCL1 AGTPBP1 GTPBP4 NCAM2 STK24 NR4A2 RHOBTB3 ABO LMBRD1 RFPL4B ADAM18 MAN2A1 CTPS1 ROCK1 HADHB ZNF536 MEX3B AJAP1 BUD13 NDRG1 GPR179 JCHAIN SHROOM3 PHF10 NIPSNAP1 ADAM11 NDN SOCS6 TAF1B GATB CCDC102B FXYD3 BST2 SECISBP2 CXCL16 KLHL30 NME4 GUCD1 FANCL SUSD5 ATPSCKMT GRIN1 RACGAP1 DHCR24 CCDC93 TNPO1 CHMP4B PLD5 PDCL3 CALML3 TMEM132D PEG3 MFSD6 RAF1 SLC22A23 ATE1 IL12RB2 MATN1 HTT HECW1 TLL1 CAPZA3 B3GNT6 ABRA GGACT LRRC8A SMYD3 TNIP2 GALNT9 SLC67A1 C1orf74 ZNF296 CCDC158 NAGPA B4GALT5 CADPS LPIN2 WT1 MICU3 IRAK3 SOX2 ERICH1 VPS37B MYOM2 HS3ST4 NPVF ST6GAL2 PRXL2B CEACAM16 MAGI1 WDR45 BRCA1 PPP1R14A DLG1 BIN1 GRK1 MOG ATP10A CCN4 DPF3 ZIM2 TRADD TTLL4 NADK2 HYDIN ASB1 AMOTL2 PFKFB3 LOXL3 ADORA2B UPB1 AGAP1 B3GAT1 SLC66A2 OAZ2 FBXW7 CNTNAP4 CILK1 OMG HIP1 ATF6 TMEM125 FLNC SKP2 MAP7 FGF1 ZFAT CARD14 KCNA1 OTOR SSTR1 STS BDKRB1 HPN NALF1 SRCIN1 CST7 TTYH2 ADCK1 LIMS2 PTPRN2 SLC19A1 PLPP6 AK1 RPS4Y2 MLXIP DUSP3 YPEL2 SLC25A41 CALN1 ARMH1 BCO1 UHRF1 ITPKB NDST4 DMRTB1 CD151 BTN3A2 PSD2 FSTL5 DNAJB6 RILPL1 ZKSCAN1 ADAMTS12 TET2 MMUT NUP153 PTCHD4 MLN TMEM237 DYRK2 MYL12B MERTK SPDYE5 NCAM1 SLC30A5 RASGEF1C L1TD1 CCDC8 PRNP CCDC3 ABCB11 BDH1 MRPL32 GGA1 AQP6 CHST3 TMEM80 GPAM PGS1 HIP1R LSAMP BCL2 SPTLC3 PHYKPL LITAF TGIF1 XPNPEP1 IFNK VAMP3 FOXF2 LACTB2 LAMC3 CECR2 ACP7 DMXL2 TGFBR2 CNOT6 PPP4R2 BATF DRD1 ROBO3 MBNL2 WDR72 MFSD2A PEBP4 PRR5L ARRDC5 BMP8A MAD2L1 SGCZ SLC27A3 DOK1 HCN4 ADAMTS18 H4C8 FN3K KCNH8 GPATCH2 TARS1 MYRIP SWAP70 ECRG4 ABTB2 EQTN IFNE CHRAC1 TGM3 KLF9 WDR19 CAST FZD6 ROBO2 C8orf88 MTMR2 MYO10 WWOX NFIB MON1B CD9 YWHAZ PID1 ANXA13 NEMP2 N4BP2 AR SYNDIG1 PEMT NACC2 SVIL MYT1L ENKUR ADRA1B CIMIP2C PAM16 PLET1 IRX3 SIK3 SETMAR MVD GSDMA RDX THNSL2 ART3 NAMPT MPP3 ZNF83 TAFA5 EN1 SLC22A3 PTHLH TCERG1L SHISA9 ALPK2 FICD HSD17B3 DNASE1L3 SVEP1 EHHADH SERBP1 RHOU PLPP3 HSD17B4 ANXA2 RGS6 ERCC4 FRMPD2 TENT4A RMDN1 TMEM63A TMEM67 FAM174A TNRC6C PRMT8 MAB21L3 MRPL39 CLDN11 GALNT18 LSM8 RIC1 RHOB NEK2 PEAK1 GLIPR2 ZFP36L1 CEP350 TRPC4AP MFHAS1 MS4A12 FBXO15 RICTOR GPC6 MTBP ACSS1 TBCEL TRMT10A RUFY2 MTAP FFAR2 ETV7 NEO1 ZFHX3 CYBRD1 TPPP LMTK1 ACKR3 PDE10A SERPINA11 ACOXL GPHRA ADD3 GOLGA8A GEN1 TMX3 TAMM41 PLEK MSRA RBBP6 SNAI2 LMX1B FBXO48 MAGEB5 DRC3 TRAF3 FAM43A SLC25A33 APOL3 FEZ2 RAB4A EDEM3 ACTRT2 TGM2 NNMT UBA2 EPN2 DYNC2LI1 ERBB4 BORCS5 ZCCHC2 TMEM14A VPS11 LRRC7 PAPSS1 SH3BP2 APCDD1L TRAPPC12 KCNK1 FBXO31 ABHD6 EFHD1 TAFA2 POFUT3 COPS9 CFAP299 MTMR12 NDST3 DCC ID4 LAMB4 CDK17 CD47 RAB38 SNRPD3 HECW2 C3orf62 NPIPA5 ICE1 PPIAL4A SCUBE1 CD3D IL12B COPS8 TNIK C9 LRRC20 FAM25C SRGAP2 DUSP26 PPARG MYOT H2BC13 PRELP WDR47 JDP2 CCND1 RFX8 BEND4 CYP27A1 MTR DISC1 RCN1 DOCK1 ACACA GRIK4 MAP1LC3C STUM IP6K3 MPP4 ABCF1 ADSS1 SPARC LGSN FBXL8 USP14 UCK2 TRAPPC10 LRIG1 PIM1 GNA14 PSMD3 NMU CPS1 FOXN2 PWP2 ABCG1 ASAP1 PPM1E PLVAP MYO3B RBMS1 RPL32 BHLHE40 CDH20 ATF3 GAN DNAH9 FGFR1OP2 NPAS2 ZFPM2 FAT3 GPR143 NR5A2 PPM1K SLC25A26 DERL1 APLF LINGO1 AATF TASOR SLC9A9 SLX9 CTTNBP2 TGFBR3 NPIPB5 ST6GALNAC5 BAZ2A PYGL TF MTMR6 PICK1 ADARB2 TNFRSF10D PPP3CA PLEKHA5 DNAJA2 WDFY1 SNTB2 NLN MSANTD2 ABCG2 DNA2 PEX14 VAPB GLYR1 NIBAN1 ARMC10 OR5AK2 DYTN SPAG6 NABP1 ANXA1 GSTA2 TRIM9 ZMYND15 DNAJC19 PIGM NSMCE2 SEMA4F PRSS2 SMC6 ZBTB44 PAFAH1B2 ZNF350 SLC25A23 PHTF2 RGS22 DUSP10 TMEM61 SCHIP1 ABCC1 SYT3 NFE2L3 HS1BP3 GLIS1 TAS2R1 OSBPL9 SPOCK3 KLHL25 PSMD7 LMBRD2 OPTN UBB AGBL1 GOLGA6A MCRS1 KAT14 SPANXB1 PCNX1 NRSN1 ZNF532 IRF6 CABP1 PSMF1 CYLC2 ZNF706 ZNF487 CTNNB1 OLFML2B EGR3 PCBP3 KRTAP7-1 NCK2 JUN RGMA HHIPL2 AKR1B15 SGTB FGGY MUSK TRERF1 EBNA1BP2 SCG5 SMARCA2 ARL8B RALA LYSMD4 NCBP3 GUCY1A2 CXCL11 FBXW8 PUDP OR4F6 C1GALT1C1L PPP2R5A CCDC71L MED27 RD3L GFPT2 ADGRA1 MYO18A PDHA1 TMX1 TBXAS1 PHF3 JAM2 TBX20 CCNL1 MAPK1 LYPD6B SHANK2 UNC5A TYRO3 GALNT15 WFS1 CFAP36 ZFP36L2 LRRN1 GABRG3 TANK ST18 CTNNA2 GPR39 NFATC2 SPECC1 CCDC88A PHACTR1 NR6A1 TMEM132C TOM1L2 C10orf90 AGO2 NUP214 NOP58 MACROD2 ETS1 KLF6 PLN RAD17 ADGRL2 SNTG2 USP25 PASK LYPD1 DDX18 TIE1 GOLPH3 ASAH2 CPNE3 OR8G5 RXFP1 DENND5A NUDT16 NKAIN2 FOXO3 ZNF469 POFUT2 YPEL1 GRB14 AFAP1 VRK2 HES1 CNOT4 PDE4DIP ATXN1 TNKS LYPD8 RAMP1 MITF STON1-GTF2A1L FOXI3 ENO1 SLC25A27 CHAF1B EDIL3 CES5A RUMY1 STRA8 FABP5 LRRC49 GRIA3 SPOCK2 PDGFD MRPL3 NELL2 ME1 ELOVL5 PDZD2 SH3BP4 IDI2 MRPL13 P4HA2 CDH19 SNX5 HAPSTR1 DAOA NMI ZC3H13 FRMD4B CHTF8 SHISA2 GPR85 C6orf118 MGMT SLC25A36 ASB5 FAM186B C5orf47 OR14I1 SERINC5 KCNH5 DNER ENOSF1 CAAP1 CIB4 RBMS2 INPP5K DDIT4L TBX3 TRIM37 MACIR RBFOX1 RNF144A TRHR PIK3R1 PC PLEKHG1 IPO5 OXSM THAP10 CHRNA4 SFPQ KLHL14 UTS2 ANO7 NPIPB6 LRP2BP SYCE1L DTD1 SIAH3 FBXO27 TTC6 SPMIP4 ERO1B PROSER2 MSANTD1 RBFOX3 PRR11 ABLIM2 DTWD1 BLID HK3 CYP2R1 IFT54 YEATS2 GOLGA8B SRD5A2 KIF5C KYAT1 LIG4 ARHGAP21 CLNK FGF6 CLYBL SLC25A48 CYYR1 ARHGAP22 METTL2A GRK5 FAM181B LGALS9 RPGRIP1L GAREM2 CD320 CCDC57 DNAJC1 UBLCP1 CLEC18B CD180 PPM1H SPATA18 CACNA1C CSTF2T ATP2B4 SAMTOR CMKLR1 HNRNPA0 TMEM114 ECE1 NOD1 SRGAP1 C8orf48 SIM1 OPA1 HOPX RBBP8 GSS GPR156 BCHE MKI67 CPA6 PMP2 DUSP1 FBH1 SLC7A14 CDK5R1 TOLLIP PTPRO CENPQ OVOL2 ANGPT1 ING2 ADK PREX2 ZNF366 ADPGK NR3C2 PTX3 KRTDAP TNR PREX1 LPAR1 EIF3C SEC14L5 ZNHIT3 CCBE1 USP35 TRAF5 ADAMTS1 CKAP5 CDYL CAB39L AFTPH OR8D1 SYK REP15 UGT8 ACP1 MYSM1 GKAP1 TRIB1 METTL16 KCNQ2 CNGB3 PALMD MCF2L2 KCNU1 ANKFY1 SLAIN1 SLC30A10 ESRRB REEP5 PSMA2 LYL1 SFT2D3 HK2 THBS4 TMC6 EFR3A DNMT3L SLC16A1 DNAH5 C16orf95 PLEKHG6 EMP1 SH3TC2 HNRNPA3 NUP54 METAP1D SARDH PSMB1 DRD5 PACRG CSNK2A3 MCHR2 MS4A1 SSPN IFT70A C4orf17 TEX2 PITPNA MSH6 ITGA1 GSK3B RORB EYS TMPRSS9 ADGRG1 FRS2 RPRD1B HPF1 SNAP91 NAV3 C6orf89 ITGA2 OPLAH FAN1 UBE2G1 PPP4R3A USP46 ZNF618 TM2D2 UBN1 KCND3 UBAC1 USP20 PDE3A GRB10 FAM168A SERPINA6 TRPM3 ASB13 UNC5D MFAP3L TMTC2 UQCC2 MAPK4 PEX2 ZMIZ1 HS3ST2 GREB1L QKI NPHP4 KAT6B CACNG3 YWHAQ NRCAM HS3ST3A1 GCM1 B3GALT1 ERMN CLEC3B IZUMO1R NENF SCAMP1 FKBP9 MAP4K4 DPY19L2 AQP4 FAM76B DGKB MC1R PFKP SGSH SUMO3 NUDT7 ATP6V1F MAJIN RAD51AP1 PRKCZ CATSPERB SOX6 LRP8 NFATC1 RASSF3 C1D CYSLTR2 GLYATL3 KALRN POMK WDR75 MED13L SLC2A8 DOK4 ZWINT ZIC5 ADAMTS8 INTS6 ZNF608 NPR1 ZNF521 BCLAF1 OLA1 VAV2 ACSL3 PHLPP1 ADCY2 MYO3A NETO2 GREM2 TADA2A SFSWAP ANXA8 NEDD9 ERC1 C9orf78 TLK2 RERE KRT17 ZBTB20 ST6GALNAC3 KHDRBS2 KDM4B ZDHHC2 AIF1L CUX1 TOM1L1 SRC OR9G4 PELO CNTN4 TENM4 MLKL TRPM1 NIN SLC35F3 PRR18 TBC1D26 HAAO MYL1 ANGEL2 SMOC2 PRSS1 KYNU CA6 LRRC4B SLC16A3 OCA2 LDLRAD2 SEC14L1 RCAN2 NRIP1 COL4A2 BNIP5 USP44 SPMAP2L DDI1 MEMO1 ZNF391 CTAGE1 MARK1 RANBP3L SLC8A1 BANP RPAP3 SPATA6 GRIK1 NTRK2 FAM169A B3GNT5 FBXL13 TFDP1 CHD7 HTRA1 NOCT RGS10 MAPK8IP3 TBL1X PLD1 FBLN7 LMO1 SPP1 TNFRSF9 OSR1 TPO ARMC3 PIGU KCTD16 RASGRP1 PTPRE ZPLD1 B3GNT2 UGGT1 INSIG2 SLC1A1 KSR1 CA10 TMED1 KLHL13 IMMP2L CRAMP1 TBK1 INSM1 FILIP1 ST6GAL1 ROBO1 OR2K2 VCX3A ZFR FNBP1 LRP12 RWDD2A EBLN1 DOCK4 ZNF648 SGCD CSNK1D LMAN1 PAFAH1B1 TRPV6 SLC2A12 LOC102724594 SLC9A8 HSPG2 AZGP1 RFC3 SALL1 C16orf82 CFAP57 PPP2R2C FBXL7 GCNT4 GIGYF2 MTTP PCSK2 PDE1C RTP5 JAKMIP1 TESC EPC2 SLC26A5 LPP TYW1B INTS7 RNF135 CALM3 BST1 PCDH15 HSBP1 TXNDC11 PLIN3 BEND5 RAB2A PLEKHG3 SGMS1 CRMP1 ELK3 CCDC102A DKK2 INF2 LHFPL2 ZNF750 KRTAP10-1 ABHD12B KRABD5 MPHOSPH8 ARRDC2 MSX2 SLC7A1 RELT ABCA1 HOOK1 EYA1 PTK2 CLEC2L DCT PLEKHD1 LAX1 SLC15A4 SORL1 HIPK2 OPCML LRRC3B STARD4 NEXN ZNF577 CERS4 PRKCQ DMRT2 LHX3 TMEM87B ELAC2 TJP1 EFHB TMEM18 MCM10 MYH7B OAS3 MTCL1 RDH8 WTIP THRB EYA4 PPP1R14C AGR2 HMBS TP63 FSTL4 GLG1 ATP1B1 MIS18BP1 COL11A1 ANKRD9 LRRC55 ADAM23 ST8SIA1 UMODL1 OPN5 FEM1B POM121L2 RYK KIF2C THADA CSNK1G3 SYNJ2 BHLHA9 FOXB1 UBQLN1 NIPA2 FOXN3 GYPC NOMO2 ACO2 BAALC ST6GALNAC6 GASK1B YIPF2 IGLL5 DCP2 SH2B2 STARD13 CDADC1 CSF1R C1orf87 FBXO25 FBXO38 ZMYM4 SLC45A1 TNFRSF10A DNAH17 SUCO PIK3C3 GRM7 ARHGAP10 SORCS1 MGME1 DPP10 DGCR6L ZBED5 CXXC5 STK35 GPHRB RPL31 DMD SEMA6D PHB1 RELN TDRP PHF5A C1orf210 CAMK1D NRG1 KCNE1 UBE4B TRIM42 PRR36 PLXNA4 ADGB SLFNL1 CCDC90B BMP3 COL14A1 HS6ST1 FAM78B KIF2A CXXC4 FAM227B TBATA DTL TIMM21 ALK CASP4 SPATS1 ANK2 CD3E CAPN15 SMAD3 GLT1D1 EVI5L RAPGEF6 BDKRB2 CWF19L2 ASB18 KPNA6 DLD OPHN1 ENPP7 CYTH1 DLGAP1 BCL3 POPDC3 ZMPSTE24 ERO1A KPNA2 LRRC3 MEPE CTTNBP2NL NTM PDGFA UTP6 PCP4 LYAR CAMK4 TMEM135 KLHL5 MAP1LC3A SORBS2 SMAP2 CTSO PPFIBP1 SCEL RWDD4 CDC20 METTL25 SYT1 ZC3H6 ZNF277 IKZF2 WWC2 APOL5 SDK1 GRM3 PSMG4 PRDM5 YIPF5 CFAP97 PPP6R3 DLG2 NDE1 PHYHD1 PPP1R21 HLX TLE3 MVB12A RFXAP ADAMTS9 TRAPPC11 PXDN NR5A1 GLRX3 ENTPD2 XYLT1 NR3C1 TERF2IP CSMD1 HRH4 GPR158 AK5 PPP1R3B HERPUD2 CYP1B1 ZDHHC11 NFIA IER5 KCNK12 HGSNAT EVL ONECUT1 EXOC1 NRN1 RAB3GAP2 QSOX1 P3H2 SEMA4D CHRNA7 ALDH8A1 NRXN3 CUTA MOB4 CAMTA1 CFAP58 MSRB2 KCNRG EPHX1 KCNA5 LGALS9B MECOM ERI1 CD38 CENPC SLC1A3 MEX3C TLL2 KCNG1 LAMA3 SOWAHB MISP PDE11A IFI6 NCOA7 CHN1 ATG4C TMEM167B ACTN2 HS3ST1 CCKBR MAP6D1 VASH1 CDC50A BTLA MBTD1 BPGM LRIG2 BAIAP2 LGALSL AMZ2 DCTD COL23A1 CRTAP SPANXC HADHA FAM107B VMO1 CYFIP1 PAPPA2 IHO1 BCL7A RAB20 NNAT PKN2 MOGAT1 PPP1R7 CCT2 TMEM39B HINT1 SLC39A11 MBNL1 TMEM132B NT5C1B SNX29 SUMO1 GCK KNDC1 ANKH ZSCAN21 ADI1 DYRK4 MAP3K7 UTP4 PRICKLE2 TMEM161B RAPGEF1 SORCS3 ALB PHLDA3 ZC3H8 ANO3 TMEM17 NAT10 LTF CXXC1 ZC3H12C ASCL1 PRDM9 SMG8 GOLGA8J TCF25 BOD1L1 MAP1LC3B2 TMEM117 AP1S3 LARP6 PDE9A DUSP16 IL9 ZNF595 ATP8A1 DPP7 GJA8 FKBP4 VPS13A SUCNR1 TRPV2 AKAIN1 H2AC13 KIF1B DHRS9 NXN C2CD5 C11orf58 CSF2 PTBP2 CXCL12 SH3RF3 ERRFI1 FAM124A ELMO1 PAPLN C1orf105 NOSTRIN CHSY3 PNPO CHN2 M1AP SDC1 MYL7 DOK6 GCSAML SMPD1 EEF2KMT ENPP2 MICA CSF3 PDPN XIRP2 FGFBP1 MAPK7 LMNB1 TTC39C PTPRS FTO RECK IYD SNX9 POLR3H DLX1 TMEM232 AGR3 DNM2 XKR9 ZNF133 COL9A2 PLCZ1 TARS3 CYLD KIF26B NAT2 SNTG1 EIF3CL NEDD4L WDR4 AHSP CACNA1B SH3YL1 SYT14 ZNF718 KCNAB2 CCDC34 IFNGR1 CNOT11 UPF2 EDARADD ZC3H12A GPR12 SRSF5 FA2H TMEM255B RAB11A SNAI3 COL5A2 TBC1D9B CDK19 ZNF488 GOLGA8T ENTREP2 NXPE2 HTR4 PLPPR1 SPATA17 TCF4 PRTFDC1 CCRL2 ZNF341 LIAT1 MAML2 THBS3 EMCN USP33 NIPAL4 PARVG CAMSAP1 RUNX1 CACNA1E DNAI2 FERRY3 MGAT5 CLGN ZSWIM6 TMEFF1 PIK3CG APBB2 TAF13 CCNH FGFR2 EIF4G3 NECAB1 ADGRG5 CASZ1 YTHDC2 HERC6 USP17L3 SUSD6 HES3 OXR1 KCNMA1 GGTLC2 ZNF609 TFDP2 CDC7 ESRRG CDH13 ADAMTS14 ZNF239 USP47 THOC5 MTUS2 CDH12 RPS24 OSTC KRTAP11-1 ZNF652 CD200 ATPAF2 MYO1D NOVA1 GPRC5D ADGRG2 EDN1 MGAM2 SLC35F1 SPPL2B IL20RA FNDC9 ACYP2 MELK XPA DCUN1D2 ABR LAPTM4A FOXA1 ZDHHC14 NTMT1 GATD3 SESN3 PTPN3 RBPJ IER3 ATP9B RGS3 BTBD3 BCKDHB GRXCR1 SPATA9 ALDH7A1 ADRA2A ATXN7L3B TM4SF5 NUDT12 COL4A1 GRM4 ANAPC1 POP5 KARS1 ITGA11 CLIP4 DRD4 USP29 BAK1 WWP2 TRIM58 KCNK13 FAM76A TNFAIP8 MGA DCHS2 ISLR2 CEP85 AKAP13 ARHGAP15 RAP2A PDGFC ARSB C1GALT1 MVB12B SERAC1 ZBTB16 CMTR2 PODXL ATP10B ZHX2 BCL6 HMG20A LPGAT1 SP2 PPP1R36 HYKK TDP1 PANX1 PRCP BBOX1 SAMSN1 SLC44A1 DKK1 CHST2 SCARB2 AFP USP12 TSLIG3B NBPF20 ATP8A2 ADRA1D SIPA1L2 PXDC1 DIS3L MRPS10 IL15RA TIMD4 ERBIN HERC2 DHX35 GRHL1 CCDC91 CPPED1 EIF1 PIGZ CAP1 PRSS55 KCNV1 TOPBP1 B9D1 GMDS MCC DSCAM CHD1 SLC20A2 RCOR1 GRIA2 SEC22B LRRC4C SNX3 SLC25A18 DEPDC1
